Paper: PMC11375497
Source: Rummagene, which extracts columns of genes from supplementary tables. Genes are given as human symbols even where the study used another organism, and not in the table's order.

Column: 1008-9292-2024-53-4-460.nxml-表1-基_因
Genes (5): GPRC5A, INTS6, PPP1R15A, RND3, SRP14
